Paper: PMC9744839
Source: Rummagene, which extracts columns of genes from supplementary tables. Genes are given as human symbols even where the study used another organism, and not in the table's order.

Column: 41467_2022_35322_MOESM10_ESM.xlsx-Sheet1-Unnamed_9
Caption: of an integrin gene, ITGA2B, which contains an EN exon encoding TRD (Supplementary Data **7**)  Supplementary Data 7
Genes (393): SLC1A6, ALG9, WDHD1, ATP6V0E1, MAPK7, SLC25A32, CMTM7, SLC44A3, SLC7A8, VKORC1, KDSR, GOLT1B, SCTR, SLC4A7, SLC13A4, SLC1A4, MFSD12, TSPAN3, PTCH1, PTDSS2, SLC19A2, C3orf18, TMEM14B, FCGR2A, RPN2, MARCHF6, ANO10, TMX2, MFSD8, PPWD1, PAFAH1B1, CCDC136, SLC39A7, ELP2, RHCE, CERS4, TMEM260, VIPR1, SLC35A1, ITGA9, FCGRT, MPDU1, WDR48, SLCO2A1, TMPRSS13, STEAP4, MAPK3, NUP43, SLC25A23, SLC38A2, TUSC3, SYNGR2, DAD1, TPRA1, TLCD5, KMO, ADGRG3, NOL10, DPY19L2, SRD5A3, NDUFB6, GNB2, SLC25A16, ATP13A2, CMTM3, SEMA4G, HCN3, SRD5A1, TMEM176B, THOC3, SLC6A12, RAB1B, VPS11, SLC52A3, TMC5, ABCC12, SGMS2, STX3, DPY19L1, SLC9A9, SLC2A14, TMEM108, SLC22A17, SLCO1A2, ABCB6, WDR54, STARD3, TNK2, SLC35B2, RAB6B, TVP23B, SLC25A28, WSB1, SEC61A2, SLC23A3, SLC35B4, MARCHF2, SLC25A30, WDR90, PIK3IP1, TAPT1, GLRB, DCAF5, EIF3B, SLCO4A1, PLPP1, TPCN2, GTPBP10, PRPF19, ICMT, DAGLB, PKD2, TIMMDC1, TBC1D31, DYNC2I2, ITM2C, DMXL2, AAAS, SLC6A15, RFT1, RAE1, HMGCR, NBEAL2, MARK3, RAB24, EBPL, KDELR2, STX2, DNAJC18, CERS2, NDUFB5, FBXW9, NOC4L, ARF4, SLC9B2, BFAR, NRM, DCAF8, ABCA9, FLVCR1, CAMLG, GNB4, MEST, PGAP6, MROH7, DOLPP1, CPT1C, GPRC5A, WDR19, HHATL, CIAO1, METTL23, NEDD1, PCNX2, MUC15, INSIG2, SYNPR, SLC7A9, SFXN2, YIPF4, SLC14A1, DNAI4, PRKAA1, PILRA, CLDND1, BCAP29, TFRC, PLPP5, SFXN5, NDUFC2, POMT2, MCTP1, SLC37A2, VKORC1L1, MARCHF11, SLC2A1, SLC6A6, ATP5MF, FAIM2, TMEM266, TLCD3A, RHOA, VMP1, MYO9A, APAF1, GGCX, RHD, MS4A4A, NKG7, SCAMP5, SLC6A20, PAM, SLC25A44, TPST1, SLC2A2, GDPD5, RAB6A, TMEM161B, SLC13A3, SLC51A, ADAM23, ELOVL1, ATP2B1, SLC9C1, SLC16A2, TSPAN6, DTL, SLC15A2, ARL1, ATP5MJ, OTOF, SLC5A11, SLC8A2, TMEM134, SLC39A9, SLC35H1, DMXL1, SLC25A45, ZDHHC1, EI24, PGAP3, PORCN, TM4SF1, TMTC2, IFNLR1, SLC7A7, SLC16A11, TMEM63B, LMBR1L, PTS, GPR162, HM13, CERS5, AURKC, ABCD4, ADGRB1, SLCO5A1, LEPROTL1, RAB25, CDK1, ENTREP3, SMIM14, RNF175, ATG16L2, TMEM14C, FAM171A1, WIPI1, SLC75A1, ODR4, KCNN2, TLE2, SDHC, OCLN, G6PC3, TMEM168, EMC4, DPY19L4, SLC35A5, CKLF, SLC6A5, TMEM25, XPR1, L1CAM, TMEM176A, ATP7A, SLC9C2, SLC25A11, NTRK3, STT3A, SLC35D4, CDIPT, GASK1B, SLC44A2, ABCA7, AQP7, TSPAN18, BEST3, MBOAT7, SLC13A5, EML2, FOXRED1, PGAP1, TMEM267, UBIAD1, PTCHD1, SERAC1, SLC39A8, EIF2A, TMEM139, SEC22C, PIGO, MCL1, GRK2, ENTPD6, TEP1, ABCA10, NEMP1, PIGB, DERL2, DCAF10, TVP23A, ZDHHC5, RER1, SLC4A5, ABCC4, TMEM50A, ZDHHC16, TMEM248, MS4A7, LRP6, SMIM7, ROCK2, HERPUD1, PARL, TESK1, TMEM72, THOC6, GPHRB, HLA-DMB, PRAF2, CATSPERQ, CCKBR, ATP6V0B, PAQR6, SLC37A4, SLC2A11, CLEC4M, FLT3LG, PGAP2, SEC31B, SLC15A4, WDR27, RAB37, MAPKBP1, CLEC1B, ABCB8, RAB5B, ERMP1, REEP5, TMEM97, SLC50A1, FCER1G, SLC12A5, DCST2, SLC38A6, CRLS1, SLC8B1, PLPPR4, PAQR3, TUFM, SLC35F6, PXMP2, P2RX5, SLC37A3, PRLR, SLC66A1, ARF3, PXMP4, TMEM62, PIGF, MYO19, SCN8A, CRHR1, UTP18, CLCN6, STK32B, MOSPD1, PEX26, ASGR1, GNB5, DPH7, LEPROT, PAQR4, ABHD16A, POMT1, ITGA2B, DPAGT1, SLC46A1, TSPAN32, SPPL2A, CDH17, COX16, BSCL2, SLC7A6, TRPC6, IFT122, SEPTIN1, SCAMP1, HCRTR1, TECR, MAL, PCNX4, MACO1

Column: 41467_2022_35322_MOESM13_ESM.xlsx-Fig_4C-GeneName
Genes (158): DAZAP1, C1QBP, KHDRBS2, ECD, PABPC1, GEMIN5, CSTF2T, RTCB, EFTUD2, RBM15, PRPF39, NUDT21, SRSF10, SF3A2, WTAP, PPP1R8, SF3B3, SNW1, ZC3H13, ZNF326, DHX40, PAPOLA, PCBP2, RNPS1, HTATSF1, ACIN1, ZMAT2, AFF2, U2SURP, RBM8A, HNRNPL, SRSF12, TGS1, HNRNPH1, SRRM1, HNRNPU, YTHDC1, SART3, SMNDC1, RBMX, SETX, ELAVL2, KDM1A, SNRPN, HNRNPLL, THOC3, WBP11, PRPF38A, PTBP3, HNRNPH3, METTL14, SRSF3, HNRNPA0, SNRPD3, RALY, QKI, SLC38A2, HNRNPUL1, SF3A3, NUCLEOLIN, HNRNPF, YBX1, C9orf78, HNRNPC, SF1, HSPA8, CPSF7, POLR2B, SREK1, TIA1, DYRK1A, SF3A1, CDC5L, PPP1R9B, SF3B1, HNRNPA1, PRP4K, PRPF40A, RRP1B, DHX9, NONO, RBM20, IWS1, CNOT6, TRA2B, DDX23, PSIP1, DDX1, ALYREF, NOVA2, RRAGC, USB1, PTBP1, GEMIN4, DDX17, CDK12, RSRC1, KHDRBS3, POLR2D, HNRNPA3, KHSRP, IVNS1ABP, RPS13, HNRNPR, U2AF2, SF3B4, PRMT5, PHF5A, CCAR2, DDX5, SRPK1, WDR77, CELF1, ELAVL4, PTBP2, CRNKL1, HNRNPA2B1, DDX42, HNRNPD, MBNL3, RBM3, RAVER1, MBNL2, HNRNPK, NCBP2, RAVER2, DDX46, CLNS1A, TSLIG3B, DDX39B, TTF2, SYNCRIP, CPSF2, RBM12B, RBM5, FXR1, PRPF18, RBM15B, CSTF2, SNRPB, GTF2F1, TMBIM6, SNRNP200, RBM12, GRSF1, USP49, CSDE1, RBM25, MFAP1, HNRNPM, PIK3R1, RBMXL1, ESRP1, KHDRBS1, THRAP3, PPP4R2, RBFOX2, PPP2CA

Column: 41467_2022_35322_MOESM13_ESM.xlsx-Fig_4E-factor
Genes (20): SMU1, ARB2A, ZCCHC8, TSLIG1, SUPT6H, CWF19L1, SREK1IP1, SLU7, PRPF40A, PPWD1, SRRM2, DDX46, PRP4K, DAZAP1, SF3B3, RBM20, SRSF1, CDC40, PRPF38A, DYRK1A

Column: 41467_2022_35322_MOESM13_ESM.xlsx-Fig_4F-factor_x
Genes (53): SART3, HNRNPL, PTBP1, SRSF1, FMR1, SNRNP200, KHDRBS1, CSTF2, SRSF5, DDX1, HNRNPC, RBM22, QKI, DAZAP1, NCBP2, CCAR2, SF3B1, PPIG, DDX47, GTF2F1, EFTUD2, NONO, RAVER1, RBM25, BUD13, SF3B4, PUF60, EIF4A3, PABPC1, KHSRP, GPKOW, FXR1, AQR, U2AF1, PSIP1, FUS, PRPF4, HNRNPK, RBFOX2, PCBP1, SRSF3, SNRNP70, CSTF2T, GRSF1, HNRNPU, DDX5, GEMIN5, HNRNPLL, HNRNPD, HNRNPA1, HNRNPA0, HNRNPM, MAGOH

Column: 41467_2022_35322_MOESM13_ESM.xlsx-Fig_6-Unnamed_1
Genes (98): POU5F1, SMARCA4, SMAD3, FOXP1, MTA3, E2F6, CHD1, PHF8, YY1, FOXA1, REST, SNAPC1, TAF1, GTF2B, STAT5B, LHX2, EED, CEBPG, TBP, SOX13, PDX1, FOXM1, TAL1, CEBPB, NFRKB, CREB1, TP53, USF1, NOTCH1, GATA1, MITF, PML, EZH1, PPARG, E2F4, MLLT1, GTF2F1, SPI1, RFX5, SOX2, IRF4, POU4F2, MAFB, CDK7, PRKDC, RELA, TFDP1, SP2, JUNB, CXXC4, MAFK, TF, NR4A1, AR, KMT2A, CHD2, PGR, CDK8, MAX, MBD4, ATF2, MYB, ZBED1, BCL11A, TAF7, BRD3, BRD4, TEAD1, MED1, NELFA, E2F1, FOS, NFATC1, ATF1, PAX8, ZFX, GSPT2, CDX2, GATA6, EP300, NKX2-1, TEAD4, SOX6, IRF1, E2F7, CEBPA, GLYR1, NFIC, AFF4, NR3C1, HMBOX1, MYBL2, BRD2, GATA4, MYC, MAFG, CDK9, UBN1

Column: 41467_2022_35322_MOESM13_ESM.xlsx-Fig_6-Unnamed_12
Genes (54): TAF7, STAT5B, MYB, CXXC4, NFATC1, TEAD1, TEAD4, CREB1, RFX5, ZFX, FOXP1, EZH1, SOX13, AFF4, E2F7, NR4A1, TF, UBN1, MED1, NFRKB, MAX, BRD4, YY1, FOXA1, E2F6, CHD1, SPI1, GTF2F1, SOX6, NELFA, BRD2, MBD4, POU4F2, SMAD3, HMBOX1, TP53, CEBPG, TBP, CDK8, PRKDC, AR, BCL11A, BRD3, MITF, EED, CDK9, FOXM1, MYC, NFIC, NR3C1, LHX2, PHF8, TAF1, GLYR1

Column: 41467_2022_35322_MOESM13_ESM.xlsx-Fig_6-Unnamed_19
Genes (39): NFIC, FOXA1, BRD3, ATF1, SP2, AFF4, FOXM1, E2F6, NFRKB, YY1, EP300, REST, E2F7, GLYR1, SMAD3, ZFX, PHF8, TAF1, ATF2, MED1, MITF, NOTCH1, CHD1, TEAD1, TAF7, RFX5, CREB1, KMT2A, TF, GSPT2, SOX2, RELA, PRKDC, BRD4, UBN1, TFDP1, BRD2, STAT5B, NR3C1

Column: 41467_2022_35322_MOESM13_ESM.xlsx-Fig_S4E-factor
Genes (68): CWF19L1, CPSF1, HNRNPUL1, NOVA1, HNRNPK, THRAP3, RP9, ARB2A, PIK3R1, DYRK1A, PCF11, CLK4, RBM20, SUGP1, DHX15, HNRNPC, ELAVL2, IWS1, CTNNBL1, DHX9, TTF2, SRRT, SRRM2, PPWD1, DDX46, CASC3, PRP4K, ESRP1, ZC3H13, SF3B3, CWC25, DHX35, ZCCHC8, SLU7, PPARGC1A, CCAR1, TSLIG1, USP49, CPSF3, POLR2B, WDR33, CRNKL1, IK, TSEN54, CLK2, RBM39, USP39, PCBP1, SREK1IP1, THOC2, CSDE1, PSIP1, CACTIN, PRPF38A, PRPF40A, DAZAP1, CDC40, PTBP2, SMU1, CELF1, RAVER2, RBM5, SUPT6H, NSRP1, YTHDC1, CDC5L, SRSF1, AKAP17A

Column: 41467_2022_35322_MOESM13_ESM.xlsx-Fig_S4H-Unnamed_1
Genes (318): SYF2, RBMY1B, RBM15, UBL5, RBMY1A1, ZNF326, SLU7, YJU2B, SF3B1, HNRNPR, HNRNPK, SRPK2, WTAP, YBX1, PPP1R8, SNUPN, RBM38, HMX2, HNRNPUL1, PRPF40B, RNPS1, RBM7, TSEN34, DRD3, BUD13, CLK4, HSPA8, RP9, SCNM1, NOVA2, SREK1IP1, DDX23, RSRC1, SRPK1, SNRNP35, MYOD1, RALY, RBM5, NUCLEOLIN, RBMXL1, CWF19L1, SF3B3, CWF19L2, SNRPB, KHDRBS1, KHDRBS3, POLR2K, CELF5, TSEN54, SNRPF, PCBP4, PELO, GTF2F1, SRPK3, TRPT1, YTHDC1, SNRPA1, CACTIN, RBM15B, DDX1, PSPC1, ZMAT2, MBNL2, LSM5, GEMIN7, SF3B4, NUP98, FXR2, SNRNP25, THOC6, TIA1, RBM25, TSEN15, IK, RBM3, SUPT6H, HNRNPLL, ESRP1, PPWD1, HNRNPH3, RAVER1, RBMY1D, AFF2, SNW1, QKI, ACIN1, TXNL4A, POLR2E, HNRNPA0, DDX39B, CSTF3, CELF6, PTBP3, POLR2C, PRP4K, CSTF2T, SF3A3, FMR1, ERN1, SMNDC1, MAGOHB, CDC5L, RBM4B, CELF4, RBFOX3, CNOT6, CPSF2, MBNL3, SUGP2, USP49, SMU1, HNRNPU, SART3, ZRANB2, TSLIG3B, POLR2F, ZC3H13, ECD, CPSF1, PRKRIP1, LSM10, THOC7, CSDE1, CCAR2, WDR83, SF3A1, ZMAT5, SREK1, ZNF638, CLK1, HNRNPH2, PRPF38A, SRSF10, HNRNPH1, SRSF11, LGALS3, CWC15, RBFOX2, DNAJC8, PRPF18, C1QBP, LUC7L, CLK2, TFIP11, NONO, SETX, AKAP17A, KHDRBS2, SNRPN, POLR2I, KDM1A, SF1, SAP18, STRAP, SRSF9, PHF5A, RBM11, PPP2CA, UPF3B, GPATCH1, PRPF40A, SRRM1, DDX46, BRDT, KHSRP, RBFOX1, TRA2A, RPS13, TSEN2, MFAP1, SRRM4, SON, PRDX6, SYMPK, PCBP2, WBP11, RBM28, PNN, CIRSR, PRPF8, SF3B5, LSM3, TGS1, DHX16, HSPA1A, HNRNPC, PQBP1, ARL6IP4, PAPOLA, GCFC2, SRSF12, RNF113A, RAVER2, POLR2L, CWC25, REST, RBMY1E, EFTUD2, SRRM2, RTCB, DDX42, THOC3, RBMX2, CLP1, SNRNP48, PSIP1, PPIL3, SCAF1, RBMX, POLR2D, PTBP1, RBM19, NOL3, RBMY1F, PPP1R9B, ZRSR2, MBNL1, HNRNPA1, XAB2, SYNCRIP, DDX5, HNRNPM, PPIE, PRX, LSM1, CELF1, RRAGC, CLNS1A, PPARGC1A, ZNF830, SF3A2, FRG1, IWS1, AQR, SNRNP200, RBMXL3, PRPF31, HNRNPA3, DHX40, TRA2B, DCPS, DYRK1A, ZCCHC8, PRPF39, THOC1, GEMIN5, BUD31, HNRNPA2B1, PRPF3, U2AF1, SCAF11, RNF113B, TXNL4B, ZCRB1, TARDBP, GRSF1, FXR1, CDK13, PCBP1, RBMXL2, CLK3, HNRNPL, CDK12, RBM42, AAR2, RNPC3, POLR2B, GEMIN6, TTF2, DHX9, TMBIM6, METTL16, IVNS1ABP, THRAP3, FASTK, RBM12, POLR2H, GEMIN4, MPHOSPH10, JMJD6, HABP4, U2AF1L4, TSLIG1, SUGP1, U2AF2, HNRNPF, CSTF2, WDR33, SLC39A5, DRD4, DAZAP1, C9orf78, SART1, ZBTB7A, NUDT21, NCBP1, CLASRP, SLC38A2, DDX17, SRSF3, PLRG1, ESRP2, RBM6, PABPC1, HTATSF1, METTL14, HNRNPD, CTNNBL1, ALYREF, RBM12B, ZC3H10, POLR2J, THOC5, RBM23, ARB2A, AHNAK, DDX41, PPP4R2

Column: 41467_2022_35322_MOESM13_ESM.xlsx-Fig_S5B-factor
Genes (424): SRSF6, GPKOW, USP4, SNRPA1, DHX9, METTL16, NOVA1, IWS1, USP49, PTBP3, ESRP2, CWC27, PCBP1, SF3A1, SLU7, PRPF40A, POLR2E, PLRG1, ELAVL2, GTPBP2, SNRPC, SMNDC1, THRAP3, DDX5, SCAF1, SRSF5, HNRNPU, DDX39A, KDM1A, DBR1, TFIP11, DDX41, YJU2B, SNRNP48, NOVA2, MFAP1, SNRPD2, DHX15, RBM4B, ARL6IP4, RBM25, LUC7L, DDX1, SF3A3, PRPF3, RSRC1, RBM19, GCFC2, CPSF1, ZRANB2, RBM3, TSLIG2, PRPF19, RBM15, PCBP2, CELF5, CSTF1, NUCLEOLIN, RNF113A, CPSF2, RBMXL2, DHX8, PPP2CA, CELF4, PRKRIP1, SNRNP25, TAF15, WDR77, SRPK3, ELAVL4, GEMIN4, ESRP1, SNRNP35, DNAJC8, XAB2, SART3, HNRNPR, SRSF1, POLR2F, CSTF3, SRSF12, HNRNPUL1, HNRNPM, GRSF1, RBM23, RBFOX3, RBM7, SREK1IP1, ZCRB1, SNRNP200, IK, PTBP1, NUP98, HNRNPLL, FXR2, CRNKL1, COIL, PQBP1, SART1, PRPF4, ARB2A, RAVER1, SNRPA, PRPF18, CLK2, SNRPB2, PCF11, SCAF11, KHSRP, RBM42, PCBP4, DRD2, DDX46, SNRNP27, HNRNPA2B1, KHDRBS3, BCAS2, RBM10, RBM38, TXNL4B, POLR2L, RBFOX1, LGALS3, CLK4, NONO, SRSF9, NUDT21, MBNL1, RBM8A, GTF2F1, RBM24, DHX40, WBP11, HNRNPC, SETX, CSDE1, PTBP2, REST, RRAGC, CWF19L1, RBMXL1, LSM8, CIRBP, UBL5, SRRM2, BUD31, PRDX6, CHERP, THOC1, CELF1, RBM4, PPP4R2, SREK1, USP39, TTF2, POLR2I, SAP18, SFSWAP, TRA2A, ZRSR2, NCBP1, RBM39, WBP4, DDX39B, GEMIN2, SNRPD1, RNPS1, ZNF326, SNRPG, EFTUD2, AFF2, SNIP1, CIRSR, POLR2B, PPIE, ZC3H13, ZMAT5, RBM17, TGS1, METTL4, FIP1L1, AHNAK, HNRNPA1, PELO, LSM2, PSIP1, SF3A2, MYOD1, PRMT7, YBX1, SUPT6H, HNRNPD, POLR2D, PRPF40B, AAR2, THOC6, ELAVL1, DCPS, TRPT1, ZBTB7A, BRDT, TSEN34, SNW1, SNRPB, HNRNPH2, SRSF4, RBM28, PPIL1, GEMIN6, TXNL4A, SF3B3, HNRNPH3, GEMIN7, CASC3, SNRPN, AKAP17A, SCNM1, RBMXL3, CD2BP2, TRA2B, HNRNPA3, THOC3, PRPF38A, DDX47, UPF3B, PPARGC1A, DDX20, ISY1, PRPF31, DRD3, TSEN2, SON, CLP1, LUC7L2, PPP2R1A, PSPC1, LSM10, PRPF39, PPWD1, CLK1, WDR83, RBM12B, PAPOLA, CNOT6, TSLIG1, CCAR1, SYF2, SRRT, TSLIG3B, RAVER2, CELF2, PRMT5, THOC7, CPSF3, WT1, RNF113B, SUGP1, DRD4, HABP4, RBMX, LSM7, PABPN1, C9orf78, CDC40, CDC5L, FRG1, LSM6, PPP1R8, LSM4, DDX17, MBNL2, RP9, CPSF4, SNRNP40, SLC38A2, MBNL3, PRCC, TARDBP, FMR1, PRP4K, POLR2G, RRP1B, LSM5, CCAR2, METTL3, RBM11, CLNS1A, RBM15B, LSM1, U2AF2, DHX16, RTCB, PRX, CSTF2T, PHF5A, HSPA8, NCBP2, DHX38, TMBIM6, SRPK1, NSRP1, ACIN1, SRSF2, THOC5, DHX35, YTHDC1, DAZAP1, SF1, STH, SNUPN, HTATSF1, TIA1, PPIH, HNRNPL, SNRPD3, RBM12, CELF6, PRPF6, PPIL3, GEMIN5, FXR1, HNRNPA1L2, SYMPK, WDR33, PPIG, SRSF7, HNRNPA0, MAGOHB, CPSF7, CELF3, SRRM1, RBM5, SFPQ, KHDRBS1, GEMIN8, HNRNPF, ZNF830, RPS13, THOC2, NOL3, SF3B6, PNN, WTAP, AQR, ERN1, CDK13, CTNNBL1, RBM20, SRSF3, KHDRBS2, CWC25, TSEN15, CACTIN, PABPC1, LSM3, SRSF11, POLR2K, SRSF10, CLK3, ZPR1, PDCD7, CWC22, CDK12, METTL14, SRRM4, PIK3R1, PRPF8, U2AF1L4, ALYREF, FUS, SF3B2, LUC7L3, ZNF638, HNRNPK, POLR2C, SRPK2, HNRNPH1, CLASRP, GPATCH1, RNPC3, SLC39A5, FASTK, CWF19L2, USB1, PUF60, RBMX2, SF3B1, RBM22, RALY, SUGP2, EIF4A3, DDX23, MAGOH, SNRPE, HMX2, CSTF2, JMJD6, TSEN54, SF3B4, SYNCRIP, MPHOSPH10, PRPF38B, U2SURP, AKAP8L, GTF2F2, AHNAK2, DDX42, IVNS1ABP, ZC3H10, POLR2H, SMU1, QKI, BUD13, SNU13, C1QBP, SNRNP70, RBM6, SF3B5, RBFOX2, DYRK1A, ZMAT2, ECD, SNRPF, STRAP

Column: 41467_2022_35322_MOESM11_ESM.xlsx-Sheet1-Gene
Caption: and experimentally validated to be alternatively spliced in various diseases including cancer (Supplementary Data **8**)  Supplementary Data 8
Genes (16): SCN8A, APAF1, PKD2, ATP13A2, OCLN, FLVCR1, RAB6A, ITGA2B, MCL1, L1CAM, SLC35A1, RHOA, PEX26, BSCL2, STEAP4, HMGCR

Column: 41467_2022_35322_MOESM8_ESM.xlsx-Brain-Unnamed_0; 41467_2022_35322_MOESM8_ESM.xlsx-Liver-Unnamed_0; 41467_2022_35322_MOESM8_ESM.xlsx-Kidney-Unnamed_0
Caption: EP events based on the expression levels of 442 annotated SFs (“Methods”, Supplementary Data **5**)  Supplementary Data 5
Genes (441): IK, RBFOX3, RP9, GEMIN5, SYF2, FASTK, PRDX6, RTCB, NOVA2, SNRPB, PPIH, BUD13, SF3B4, HNRNPK, TXNL4A, KHDRBS2, CRNKL1, ZRANB2, SRSF4, SYNCRIP, RNPS1, GEMIN2, SNRNP35, TXNL4B, CWC15, SF3B1, SRRM4, SNRPA, SF3B6, SMNDC1, RBM4, SNRPN, PSIP1, RBM24, SNRPB2, PTBP1, SMN1, BCAS2, ZMAT2, PPP1R8, PRMT7, HNRNPC, THOC2, SNRPD3, SUGP2, CELF5, HNRNPU, SRSF8, CPSF1, PCF11, SRSF5, RBMX, DBR1, RBM39, U2AF1, METTL4, TAF15, U2SURP, MPHOSPH10, SCNM1, USP49, LSM1, MAGOHB, AKAP8L, NOVA1, EIF4A3, SF3A2, POLR2H, C9orf78, RBMXL3, CDC40, SRPK2, IWS1, DHX40, DDX20, GTPBP2, YTHDC1, ARB2A, USP4, PRPF31, SLC38A2, CPSF4, PRMT5, FMR1, SRPK1, NCBP2, GRSF1, CACTIN, RBMY1D, SF3B2, ESRP1, TRA2B, ECD, DDX23, COIL, THOC3, DHX9, HNRNPA2B1, RBFOX1, USP39, DDX5, CSDE1, YBX1, GEMIN7, KHDRBS3, PPP1R9B, SNRPF, TRPT1, RBMX2, PTBP3, RBM3, PHF5A, DRD2, FXR2, THOC5, PABPN1, RBMY1F, SNRPC, MYOD1, METTL3, HABP4, DYRK1A, SNUPN, GEMIN6, PRPF39, TSEN2, KHDRBS1, IVNS1ABP, PIK3R1, RAVER1, SON, ELAVL1, SUGP1, RBMXL1, RSRC1, HNRNPM, RBM12B, HNRNPL, RBM17, MFAP1, RAVER2, SF3B3, CPSF3, GEMIN4, SRSF3, SF3A1, RNPC3, CLK1, CWC22, ZC3H10, LSM7, SUPT6H, PPP4R2, RBM20, RBMY1B, BRDT, LSM4, DCPS, TRA2A, PSPC1, STH, RALY, HNRNPH2, DNAJC8, RBM4B, PPIE, WBP4, HNRNPH1, RBM10, POLR2C, TGS1, RBMXL2, DAZAP1, CTNNBL1, RBM23, NONO, SART1, RBM5, RBM15, TFIP11, PRCC, POLR2A, HMX2, SART3, NUCLEOLIN, HSPA8, TARDBP, AAR2, SRSF7, SRRM1, POLR2D, TSLIG2, LGALS3, CWC25, RBM19, GTF2F1, FIP1L1, SREK1, RBFOX2, POLR2I, PRPF38B, CIRSR, THRAP3, C1QBP, CSTF2T, CSTF2, THOC1, CHERP, QKI, HNRNPF, CCAR2, DHX8, RBM25, YJU2B, MBNL1, STRAP, SFSWAP, PELO, HNRNPA1, ALYREF, SRSF10, SRSF1, CASC3, ZNF326, RBM6, SRSF2, FXR1, ZC3H13, TSLIG3B, RPS26, HNRNPD, SAP18, METTL14, LSM3, ESRP2, CNOT6, DDX17, PPP2R1A, AFF2, DRD3, CELF2, DDX39A, POLR2B, SNRPE, TMBIM6, ZPR1, PPARGC1A, ZCCHC8, RBM7, PRPF40A, CIRBP, WDR77, LSM10, ISY1, ERN1, RBM8A, CLASRP, TSEN54, CELF4, SRPK3, U2AF2, PNN, USB1, WTAP, WDR83, HNRNPUL1, ELAVL4, REST, TSLIG1, PUF60, PPWD1, SYMPK, SREK1IP1, CDK13, KDM1A, PRPF4, POLR2G, EFTUD2, DHX35, CLNS1A, PRKRIP1, CLK4, PCBP1, DHX38, PPIL1, SCAF11, METTL16, CD2BP2, SLU7, CELF3, RNF113A, BUD31, NCBP2L, DDX1, AKAP17A, CWF19L1, SNRNP40, ZNF830, ZRSR2, SNW1, XAB2, POLR2E, LSM5, POLR2J, RRP1B, DRD4, SNRPD1, CDC5L, PAPOLA, TIA1, RRAGC, HNRNPR, SMU1, ZCRB1, HNRNPA1L2, DDX47, WBP11, RBM28, HNRNPA0, SRRT, SF1, HNRNPA3, RPS13, DHX15, RBMY1A1, RBM38, LSM6, CLP1, TSEN15, RBM11, WDR33, MAGOH, GPKOW, AQR, PCBP4, PTBP2, PQBP1, SNRNP25, THOC6, CWF19L2, GPATCH1, JMJD6, SNRNP48, CSTF3, CELF6, CELF1, SETX, SCAF1, NSRP1, RNF113B, CSTF1, CDK12, THOC7, PRPF18, LOC102724594, MBNL3, WT1, SRSF9, SNU13, ZNF638, PPIL3, GTF2F2, PPP2CA, LSM8, TSEN34, RBM42, PABPC1, FUS, SNRNP70, RBMY1E, CWC27, PRPF3, PRPF40B, PDCD7, KHSRP, LUC7L2, POLR2F, ELAVL2, ZMAT5, RBM12, NUP98, SNIP1, SNRPD2, HSPA1A, ACIN1, UPF3B, PRP4K, SNRNP27, DHX16, ZBTB7A, SNRNP200, CLK2, MBNL2, CLK3, PLRG1, FRG1, SRSF6, DDX41, CPSF7, PRPF38A, CCAR1, TTF2, NUDT21, SF3A3, PRPF8, DDX42, AHNAK, SNRPG, SRSF12, NCBP1, POLR2L, HNRNPH3, SF3B5, POLR2K, PRPF19, PCBP2, DDX39B, LUC7L, PRPF6, CPSF2, PPIG, AHNAK2, GCFC2, GEMIN8, SRRM2, UBL5, RBM15B, RBM22, DDX46, SFPQ, HTATSF1, LUC7L3, SRSF11, PRX, LSM2, NOL3, ARL6IP4, U2AF1L4, SLC39A5, HNRNPLL, SNRPA1
